Paper: PMC11162053
Gene lists read by software from the paper's tables and supplementary files (Rummagene). Names were converted to human gene symbols, whatever the organism studied; row order is not kept.

Column: 12870_2024_Article_5218.nxml-Table_5-Diallel_family_ID
Genes (11): BBS9, C12orf57, C2, C3, C4A, C5, C6, C7, C9, PLAC8, SUPT20H

Column: 12870_2024_Article_5218.nxml-Table_8-Number_1
Genes (6): C12orf57, C4A, C5, C6, C7, C9

Column: 12870_2024_5218_MOESM1_ESM.pdf-3-Family
Genes (12): BBS9, C12orf57, C2, C3, C4A, C5, C6, C7, C9, ID1, PLAC8, SUPT20H
